Paper: PMC12663926 (part 6 of 8)
Gene lists read by software from the paper's tables and supplementary files (Rummagene). Names were converted to human gene symbols, whatever the organism studied; row order is not kept.

Column: NIHMS2135134-supplement-supplemental_dataset_3.xlsx-Dataset_S3-Unnamed_7
Genes (1372): ABCA1, ABCA3, ABCA8, ABCC3, ABI3BP, ABTB3, ACKR4, ACO1, ACP3, ACP5, ACSS1, ACTA2, ACTC1, ACTN2, ACTR3B, ADA, ADAM19, ADAMTS1, ADAMTS10, ADAMTS12, ADAMTS14, ADAMTS15, ADAMTS2, ADAMTS4, ADAMTS8, ADAMTSL1, ADAMTSL2, ADAP1, ADAR, ADCY7, ADGRG1, ADM2, ADRB2, AGRN, AHR, AIRE, AKR1B1, AKR1B10, AKR1C1, ALDH1A1, ALDH1L2, ALDH2, ALDOC, ALK, ALPK2, ALPK3, ALPL, AMOT, AMPD3, ANGPT1, ANGPT2, ANGPTL1, ANGPTL2, ANGPTL4, ANGPTL6, ANK1, ANKRD13A, ANKRD18B, ANKRD35, ANKRD36, ANLN, AOX1, APBB1IP, APCDD1, APOBEC3B, APOBEC3F, APOBEC3G, APOE, APOL1, APOL2, APOL3, APOL6, ARHGAP11A, ARHGAP22, ARHGAP24, ARHGAP32, ARHGAP33, ARHGAP42, ARHGEF26, ARHGEF39, ARID5A, ARL5B, ARPC1A, ARRDC2, ASB1, ASIC3, ASPHD2, ASPM, ASPN, ATF3, ATP2A3, ATP2B4, ATP6V0E2, ATP7B, ATP8B1, ATPSCKMT, ATXN1, AURKA, AVIL, AXIN2, AZIN2, B2M, B3GALT1, B4GALT5, BAALC, BACH2, BAMBI, BATF2, BBC3, BCL2L11, BCL2L2-PABPN1, BCL7A, BDKRB2, BEND4, BEND6, BEX1, BEX4, BGN, BHLHE40, BICD1, BIRC5, BLM, BLZF1, BMAL1, BMAL2, BMF, BMP1, BMP2, BMP8A, BOC, BPGM, BRI3BP, BTN3A1, BTN3A2, BTN3A3, BUB1, BUB1B, C11orf96, C12orf56, C1QTNF1, C1QTNF2, C1QTNF6, C1R, C1S, C1orf21, C2, C21orf91, C2CD2, C3orf80, C5, C8orf34, C8orf88, CACNA1H, CACNA2D3, CADPS, CALHM5, CAMKK1, CAND2, CAPN3, CASP7, CASS4, CASTOR2, CBLB, CBS, CBX5, CCBE1, CCDC102B, CCDC117, CCDC120, CCDC141, CCDC152, CCDC154, CCDC171, CCDC18, CCDC68, CCDC85B, CCDC85C, CCL2, CCL5, CCN2, CCN4, CCNB1, CCNB2, CCND2, CD14, CD226, CD276, CD44, CD58, CD7, CD82, CDC20, CDC25C, CDCA2, CDCA3, CDCA7, CDCA8, CDH24, CDH4, CDK15, CDK18, CDKN2B, CDKN3, CDON, CDX1, CEACAM1, CEBPB, CELF2, CELSR3, CEND1, CENPA, CENPE, CENPF, CENPH, CENPI, CENPM, CENPW, CEP55, CERK, CFAP263, CFAP44, CFB, CFH, CFLAR, CH25H, CHAC1, CHAF1B, CHDH, CHI3L1, CHN1, CHRD, CHRNA1, CHSY1, CHTF18, CIMAP1B, CIROP, CIT, CKAP2, CKAP2L, CKMT2, CLDN1, CLDN11, CLDN7, CLEC3B, CLGN, CLMB, CMKLR2, CMPK2, CNKSR3, CNN1, CNNM2, CNRIP1, COL11A2, COL14A1, COL15A1, COL18A1, COL1A1, COL1A2, COL3A1, COL4A1, COL4A2, COL5A1, COL5A2, COL5A3, COL6A1, COL6A2, COL6A3, COL7A1, COL8A2, COLEC10, COQ2, CORIN, CORO2B, COTL1, COXFA4L2, CPNE7, CPQ, CPZ, CRACD, CRACR2B, CREB3L1, CREBRF, CRISPLD2, CRYL1, CSF2, CSRNP1, CTHRC1, CTNNAL1, CTRB1, CTRB2, CTSS, CXCL1, CXCL10, CXCL11, CXCL12, CXCL16, CXCL3, CXCL5, CXCL6, CYGB, CYSTM1, CYTH3, DAB2IP, DACT1, DBNDD1, DDIT3, DDIT4, DDIT4L, DDR1, DDX60, DDX60L, DEPDC1, DERA, DHFR, DHRS11, DHRS3, DHX58, DIAPH3, DIO2, DISC1, DISP3, DLGAP5, DLL1, DLL4, DMC1, DMKN, DNAJB9, DNASE2, DOCK9, DOK3, DOK5, DPF3, DPH6, DPP4, DPY19L2, DRAP1, DRAXIN, DSEL, DTNB, DTX3L, DTX4, DTYMK, DUSP16, DUSP2, DUSP8, DYRK2, E2F2, E2F8, EDN1, EDNRA, EEPD1, EFNB3, EGFL7, EGR2, EIF2AK2, ELF1, ELFN1, ELN, EME1, EMP2, ENPP1, ENPP2, EPB41L1, EPHB1, EPHB2, EPHX3, EPOP, EPSTI1, ERCC6L, ERLIN2, ERRFI1, ERVW-1, ESM1, ESPL1, ESPNL, ETV6, ETV7, F2RL2, FABP4, FADS2, FAH, FAM110A, FAM110B, FAM111B, FAM124A, FAM13C, FAM180A, FAM20B, FAM20C, FAM227A, FAM241A, FAM43A, FANCD2, FANCE, FAT3, FBLN1, FBLN2, FBXO32, FBXO36, FBXO6, FCGBP, FCRLA, FGD4, FGF10, FGF5, FGF7, FGFR3, FGL2, FHDC1, FHL2, FHOD3, FIBCD1, FILIP1L, FKBP5, FLNC, FLOT1, FLT1, FLT4, FMO3, FMOD, FNDC5, FOXD1, FOXM1, FOXQ1, FOXS1, FRMD5, FRMD8, FRMPD4, FRY, FST, FSTL3, FTCDNL1, FUCA1, FYN, FZD4, FZD8, G0S2, GAB1, GABBR2, GABRB1, GABRB3, GABRQ, GABRR2, GALM, GALNT15, GALNT16, GALNT6, GALNT9, GAMT, GAREM1, GAS2L3, GAS7, GBP1, GBP2, GBP3, GBP4, GBP5, GCNT4, GDF11, GDF15, GDF5, GDNF, GDPD2, GET1, GFPT2, GGTLC2, GIMAP2, GINS2, GINS3, GINS4, GJA3, GJD3, GLIPR1, GLIPR2, GLIS3, GLYATL1, GMPR, GNG3, GPAT3, GPC4, GPD1L, GPNMB, GPR85, GPRASP2, GPRC5B, GRB10, GREM2, GRIP2, GRK5, GRN, GRPR, GTPBP1, GTPBP2, GTSE1, GUCY1A1, GUCY1A2, GYG2, H1-0, H2AC6, H2AX, H2BC21, H2BC5, H3-7, HAPLN3, HAS1, HBP1, HDAC9, HECA, HELZ2, HERC4, HERC6, HES4, HEXA, HEXD, HEY1, HEYL, HIP1R, HIPK2, HIRIP3, HIVEP1, HJURP, HK2, HLA-A, HLA-B, HLA-C, HLA-E, HLA-F, HMGA1, HMGB2, HMGCS1, HMMR, HOXA2, HOXA3, HOXA5, HOXA7, HRH1, HROB, HSD17B2, HSPA12A, HSPA2, HSPA4L, HSPB6, HTRA3, ICAM1, ID3, IDO1, IER3, IFI16, IFI35, IFI44, IFI44L, IFI6, IFIH1, IFIT1, IFIT2, IFIT3, IFIT5, IFITM1, IFITM2, IFITM3, IFNB1, IFNE, IFNGR1, IGDCC4, IGF2, IGFBP2, IGFBP3, IGFBP6, IGFBP7, IGSF9B, IHO1, IL12RB1, IL15RA, IL16, IL17RE, IL18BP, IL18R1, IL1R1, IL1RAP, IL21R, IL23A, IL32, IL4I1, IL6, IL6R, INHBA, INMT, INSC, INSIG1, INSYN2B, IQGAP3, IQSEC3, IRAG1, IRAK2, IRF1, IRF2, IRF7, IRF9, ISG15, ISG20, ISLR, ITGA1, ITGA10, ITGA11, ITGA2, ITGA4, ITGA5, ITGA6, ITGA7, ITGA8, ITGAE, ITGB3, ITGB8, ITGBL1, ITIH3, ITIH5, ITM2B, ITPR2, ITPRIPL1, JADE1, JAG1, JAK2, JARID2, JCHAIN, JUNB, KAZN, KCNE4, KCNG1, KCNH2, KCNH5, KCNJ15, KCNK2, KCNMA1, KCNS3, KCNT2, KCNU1, KCTD15, KDM3A, KDM5B, KHDRBS3, KIAA1755, KIF14, KIF18B, KIF20A, KIF22, KIF26B, KIF2C, KIRREL3, KIT, KITLG, KLF4, KLF7, KLF9, KLHDC7B, KLHL13, KLHL23, KLHL24, KLHL27, KLHL3, KLHL33, KLHL38, KNL1, KPRP, KRT3, KRT34, KRT4, KRT79, KRTAP1-5, KRTAP4-12, LACC1, LACTB2, LAG3, LAMB1, LAP3, LGALS3BP, LGALS9, LGMN, LIFR, LIMD2, LIPA, LMCD1, LMNB1, LMNB2, LMO2, LOC102724200, LOC400499, LOC728743, LOX, LOXL2, LOXL3, LPAR1, LPAR3, LRRC32, LRRC4, LRRK2, LRRN3, LRRN4CL, LRRTM2, LSAMP, LSM4, LSP1, LTB4R, LUM, LY6E, LYPD3, LYST, LZTFL1, MACIR, MAFB, MAFK, MAG, MAMSTR, MAOB, MAP2K6, MAP3K1, MAP3K20, MAP3K8, MAPK8IP2, MARCHF3, MATN2, MCC, MCF2L, MCHR1, MCM2, MCM5, MCM6, MDGA1, MECOM, MEDAG, MEGF6, MEI1, MEIS1, MEST, MET, MFAP2, MFSD12, MGST2, MICB, MID1, MID2, MINAR1, MKX, MLKL, MLLT3, MLPH, MME, MMP11, MMP12, MMP14, MMP23B, MMP28, MOCS1, MOV10L1, MOXD1, MPP1, MPV17L, MRPS24, MSC, MSX2, MT1A, MT1E, MT1G, MT1M, MT2A, MTARC1, MTURN, MX1, MX2, MXD1, MXD3, MXI1, MXRA5, MYBL1, MYBPH, MYD88, MYEF2, MYH11, MYO1D, MYO1F, MYOC, MYPN, N4BP1, N4BP2L1, NAALADL2, NALCN, NAMPT, NCAM2, NCAPD2, NCAPG2, NCEH1, NCF2, NCKAP5, NCOA7, NDNF, NDP, NDRG1, NDUFAF8, NEFL, NEGR1, NEIL3, NEK10, NEK2, NEURL1B, NEURL3, NFIB, NFIL3, NFKBIA, NFKBIZ, NGF, NHLRC4, NID1, NKD1, NLGN3, NLN, NLRC5, NMI, NMUR1, NOCT, NOD2, NOTCH3, NOTUM, NOX4, NPAS2, NPC2, NPR3, NPTX1, NPY4R, NR3C2, NR4A1, NRGN, NRIP3, NRK, NRXN3, NSD2, NT5DC2, NTM, NTN4, NTNG1, NTNG2, NTSR1, NUAK2, NUDT1, NUDT11, NUF2, NXPH4, OAS1, OAS2, OAS3, OASL, ODC1, OLFM2, OLFML2B, OMG, OPTN, OSBP2, OTUD1, OTULINL, OXCT1, OXCT2, OXTR, P2RX6, P2RY11, P3H1, P4HA1, P4HA2, P4HA3, PAG1, PALM, PALM3, PALMD, PAMR1, PAPPA, PAPPA2, PAQR6, PARP10, PARP12, PARP14, PARP9, PATL1, PATL2, PBK, PBX1, PCBD2, PCDH1, PCDHA6, PCK2, PCLAF, PCOLCE2, PCSK1N, PCSK5, PDE1A, PDE1C, PDE5A, PDGFA, PDGFRB, PDGFRL, PDIA5, PEG10, PELI1, PEX5L, PFKFB3, PFKFB4, PGGHG, PGM2L1, PGM5, PHF11, PHOSPHO1, PIEZO2, PIF1, PIK3R3, PIMREG, PIP5KL1, PIWIL4, PKD1L2, PKDCC, PKIA, PKIB, PKMYT1, PKNOX2, PLA2G4C, PLA2G5, PLAAT2, PLAAT4, PLAT, PLCH2, PLCL1, PLCXD1, PLCXD2, PLCXD3, PLD1, PLEKHA6, PLEKHG1, PLK1, PLOD1, PLOD2, PLPP4, PLPPR4, PLSCR1, PLSCR4, PLXDC1, PLXDC2, PLXNA4, PLXNC1, PM20D2, PMAIP1, PMEPA1, PML, PNPLA5, PNPT1, PNRC1, POC1A, PODN, POGLUT2, POLA2, POLQ, POLR1E, POLR2L, POLR3G, POPDC1, POSTN, POU2F2, PPAN, PPARGC1A, PPFIA3, PPFIA4, PPIC, PPM1K, PPM1L, PPP1R13L, PPP1R3G, PPP2R2B, PRCD, PRDM1, PRDM8, PRELP, PRICKLE1, PRKCA, PRKD2, PRKG1, PRKG2, PRMT2IP, PRR11, PRR16, PRR19, PRR5, PRRG4, PRRX1, PRSS12, PRSS23, PRUNE2, PSAT1, PSG1, PSG5, PSMB8, PSMB9, PSRC1, PSTPIP1, PTCH2, PTCHD4, PTGER4, PTGIR, PTGS2, PTPRE, PTTG1, QPRT, QRICH2, RAB20, RAB3A, RAB3B, RACGAP1, RADX, RALGPS2, RAMP1, RANBP3L, RANGAP1, RAPGEF4, RAPGEF5, RARB, RARRES2, RASA4B, RASL11A, RASL12, RDH5, REC8, REEP2, RELB, RENBP, RERG, REXO5, RFLNB, RFTN2, RGS20, RGS5, RHBDF2, RHEBL1, RIBC2, RICTOR, RIGI, RIN1, RIN2, RINL, RIPOR3, RNF122, RNF13, RNF149, RNF19B, RNF213, RNF39, RNFT2, RORA, RPL39L, RPS6KA2, RPS6KA6, RPSA, RRAD, RRM2, RSAD2, RSPO3, RTN4R, RTP4, RTTN, S100A3, S1PR5, SACK1D, SALL1, SALL4, SAMD10, SAMD11, SAMD9, SAMD9L, SAMHD1, SAPCD2, SAT1, SBSN, SCD, SCG2, SCML2, SCN2B, SCN7A, SCN9A, SCO2, SCX, SDC1, SDC2, SECTM1, SELENOP, SEMA3C, SEMA3D, SERPINB2, SERPINE2, SERPING1, SERPINH1, SERPINI1, SERTAD2, SEZ6L2, SFRP1, SFRP4, SGO2, SH2D4A, SH2D5, SH3KBP1, SHANK2, SHANK3, SHC2, SHC4, SHCBP1, SHFL, SIGLEC15, SIK1, SKA1, SLC14A1, SLC15A3, SLC15A4, SLC16A13, SLC16A14, SLC16A2, SLC16A6, SLC1A4, SLC1A7, SLC25A10, SLC25A28, SLC25A34, SLC29A3, SLC2A1, SLC2A13, SLC2A4RG, SLC2A6, SLC46A3, SLC4A4, SLC4A8, SLC5A3, SLC67A1, SLC6A15, SLC6A16, SLC6A6, SLC6A9, SLC7A14, SLC7A7, SLC8A2, SLCO5A1, SLFN12L, SLITRK6, SMAD1, SMOX, SMTNL1, SNAI1, SNAI2, SNAP25, SNCAIP, SNRNP25, SNTB2, SOD2, SOD3, SORD, SORL1, SOX4, SP100, SP110, SPAG4, SPAG5, SPARC, SPARCL1, SPC24, SPC25, SPEG, SPHK1, SPOCK1, SPON2, SPTBN4, SPTBN5, SQOR, SRR, SSTR1, SSX2IP, ST3GAL5, STARD10, STARD4, STARD8, STAT1, STAT2, STC1, STEAP1, STEAP1B, STEAP2, STK38L, STMN1, STX1B, STX3, STXBP6, SULF1, SULT1C4, SUSD2, SUSD6, SUV39H1, SVEP1, SVIP, SYBU, SYN1, SYNM, SYT1, SYT7, TACC2, TACC3, TAF4B, TAF9B, TAGLN3, TAP1, TAP2, TAPBP, TBC1D8, TBCEL, TCEANC2, TCF7, TCF7L1, TCIM, TCN2, TDRD7, TEK, TENT5A, TES, TESMIN, TET2, TG, TGFB1, TGFB3, TGFBI, TGIF2, THBD, THBS2, THEMIS2, TIMP4, TIPE1, TK1, TLN2, TLR3, TM4SF1, TMCO4, TMEM100, TMEM106C, TMEM130, TMEM132A, TMEM140, TMEM143, TMEM168, TMEM176A, TMEM176B, TMEM217, TMEM255A, TMEM26, TMEM268, TMEM273, TMEM37, TMEM45A, TMEM51, TMEM62, TMEM86A, TMSB15A, TMT1A, TMT1B, TNFAIP3, TNFAIP6, TNFRSF10D, TNFRSF11A, TNFRSF11B, TNFRSF18, TNFRSF1B, TNFRSF8, TNFSF13B, TNFSF4, TNFSF9, TNIP1, TOP2A, TOP3B, TOX, TP53I11, TPST2, TRANK1, TREH, TRHDE, TRIB1, TRIB3, TRIM14, TRIM21, TRIM22, TRIM38, TRIM47, TRIM5, TRIM55, TRIM69, TRIP13, TRMT9B, TRNP1, TROAP, TRPA1, TRPC4, TSC22D1, TSC22D3, TSFM, TSKU, TSPAN11, TSPAN9, TSSK3, TTC21A, TTC39B, TTC9, TUBA1B, TXNIP, TXNRD1, TYMP, TYMS, TYRP1, UBA7, UBE2L6, UBE2S, UCN2, UHRF1, ULBP3, UNC13A, UNC5B, UNC5C, UNC93B1, USP18, VASH2, VCAM1, VEGFA, VGF, VGLL3, VLDLR, VPS37D, VSTM4, VWA7, WARS1, WDR62, WDR76, WHRN, WIPI1, WNK4, WNT16, WNT5A, WSCD1, WWC1, XAF1, XBP1, XIRP1, XKR5, YPEL2, ZBTB20, ZBTB21, ZBTB32, ZBTB46, ZBTB5, ZC3H12A, ZC3HAV1, ZDHHC23, ZFP92, ZFPM1, ZHX2, ZMYND15, ZNF165, ZNF217, ZNF350, ZNF385A, ZNF391, ZNF460, ZNF469, ZNF474, ZNF503, ZNF624, ZNF730, ZNF836, ZNFX1, ZSWIM5

Column: NIHMS2135134-supplement-supplemental_dataset_3.xlsx-Dataset_S3-Unnamed_10; NIHMS2135134-supplement-supplemental_dataset_3.xlsx-Dataset_S3-Unnamed_17
Genes (217): ABCA13, ABCG2, ABI3BP, ADAMTS10, ADAMTS14, ADAMTS15, ADAMTS4, ADCY8, ADGRG1, ADRB2, AHRR, ALDOC, ALPL, ANK1, ANKRD29, ARHGAP28, ARMC9, ARVCF, BGN, BHLHE40, CA9, CAVIN4, CCDC68, CCIN, CCN3, CCN4, CD22, CDA, CDKN2B, CHST1, CILP2, COL11A1, COL1A1, COL1A2, COL4A1, COL5A1, COLEC12, COXFA4L2, CST1, CTHRC1, CX3CL1, CYP1B1, CYP2S1, DACT1, DENND3, DIO2, DLL4, DNAH5, EFR3B, EGR3, ENOX1, EREG, ERRFI1, ESM1, EXTL1, FAM13C, FAM167A, FAM43A, FGD4, FGL2, FIBCD1, FN1, FOXQ1, FOXS1, FRMPD4, FSTL4, FZD8, GABRB1, GAL, GALNT9, GDF5, GFPT2, GGT5, GK, GPR68, HAPLN1, HAS2, HBEGF, HECW1, HEYL, HIPK2, HIVEP3, HLA-DMB, HMCN1, HOXA4, HTR7, HTRA3, IFI27, IFI44L, IFI6, IFITM1, IGFBP3, IGFBP5, IL6, ISLR, KCNC4, KCNE4, KCNF1, KCNG1, KCNJ2, KCNN4, KIAA1755, KIF26B, KISS1, KRT81, LACC1, LAMA3, LAMC3, LCNL1, LEP, LOX, LOXL1, MFAP5, MT1M, MX1, MX2, MYEOV, MYOCD, MYPN, NCKAP5, NFIL3, NOTCH3, NPR3, NPTX1, NR3C2, NR4A2, NR4A3, NTN4, OAS2, OLFML2A, OSGIN1, OTOGL, OTULINL, P4HA1, P4HA2, P4HA3, PCDHGC5, PDK4, PI16, PKDCC, PLA2G4A, PLCH2, PLOD2, PLXDC2, PMEPA1, POSTN, PPFIA4, PPP1R13L, PPP1R14C, PRKG2, PRR5L, PTPRB, PTPRQ, PTX3, PXYLP1, RASGEF1C, RASGRP3, RASL11A, RASSF2, RGL1, RGS5, RGS7, RNF122, RNF150, RRAD, SAXO4, SBSN, SCN3A, SCUBE3, SCX, SECTM1, SERPINB2, SERPINE1, SERPINE2, SHROOM2, SLC16A6, SLC35F1, SLC37A2, SLC6A15, SLC7A11, SLC7A2, SLC9A3, SLC9A9, SLITRK6, SOCS1, SORCS2, SPOCK1, SRGAP3, ST8SIA1, ST8SIA5, STC2, SULF1, SVEP1, SYNPO, SYTL5, TAGLN3, TBC1D8, THBD, THBS2, TIE1, TIMP3, TIPARP, TMC7, TMCO4, TMEM119, TNFRSF11B, TNFRSF1B, TNFSF4, TNXB, TOX, TSKU, TSLP, TSPAN2, TYMP, VCAM1, VWCE, WNT16

Column: NIHMS2135134-supplement-supplemental_dataset_2.xlsx-Dataset_S2-DEGs_removed_by_filtering_to_increase_specificity
Genes (363): A2M, ABCC9, ACAN, ACTA2, ACTG2, ADA2, ADAM12, ADAM33, ADAMTS2, ADAMTS4, ADAMTS5, ADGRA2, ADGRL4, AEBP1, AK5, ALDH1L2, ALPL, AMZ1, ANGPTL1, ANO4, ANPEP, APCDD1, ASPN, AUTS2, BAALC, BDKRB2, BGN, BNC2, BRINP3, BST1, BTG2, C11orf96, C14orf132, C1QTNF1, C1R, C1RL, C1S, CACNA1A, CACNA1C, CADM1, CADPS, CALHM5, CARD16, CASP1, CASS4, CCDC102B, CCL5, CCN4, CCND2, CD109, CD248, CD4, CDH13, CDH2, CDH6, CDKN2A, CDKN2B, CHN1, CHRM2, CLEC11A, CLEC14A, CLIP3, CNN1, CNRIP1, CNTLN, COL11A1, COL14A1, COL15A1, COL16A1, COL1A1, COL1A2, COL3A1, COL4A1, COL5A2, COL5A3, COL6A1, COL6A2, COL6A3, COXFA4L2, CRYAB, CSDC2, CSMD2, CTHRC1, CTSK, CXCL12, CXCL6, DACT1, DACT3, DCHS1, DCN, DDR2, DKK3, DPP4, DPYSL3, DTX4, EDA2R, EFEMP2, EFS, ELFN1, ELN, ELOVL4, EMILIN1, ENG, ENPP2, F10, FAM180A, FAP, FAS, FBLN1, FBLN2, FBLN5, FBN1, FBN2, FBXL7, FGF10, FGF2, FGF7, FKBP10, FLRT3, FMN2, FMO3, FMOD, FN1, FOXD1, FOXF1, FOXL1, GAL3ST4, GASK1B, GJC1, GLT8D2, GNG2, GPC4, GPNMB, GPR37, GREM1, GREM2, GRIP2, GSTM5, GSTO2, H2AC25, HACD4, HAS2, HEPH, HGF, HHIPL1, HOXB2, HOXB3, HOXB4, HOXB5, HOXB6, HOXB7, HR, HS3ST3A1, HSPB6, HSPB7, IFFO1, IGFBP2, IGFBP5, IL4I1, INHBA, INMT, IRAG1, ISLR, ITGA11, ITGA4, ITGA7, JAM2, JAM3, KCNA3, KCNE4, KCNF1, KCNJ8, KCNMA1, KIAA1549L, KIF5A, KLHL13, KLHL9, KRTAP1-5, LAMA1, LAMA2, LAMA4, LAMP5, LARGE1, LBH, LIN7A, LMOD1, LOXL1, LOXL3, LRCH2, LRP1, LRRC17, LRRC32, LRRN3, LTBP2, LUM, LYNX1, LZTS1, MACROH2A2, MAF, MAP1A, MAP2, MASP1, MEDAG, MEGF6, MEIS1, MEIS3, METRNL, MFAP4, MGMT, MME, MMP17, MMP2, MMP3, MRGPRF, MTAP, MXRA5, MYH11, MYO18B, NCKAP5, NDN, NETO2, NFASC, NFATC4, NID1, NID2, NOTCH3, NPR2, NPTX1, NTM, NYNRIN, OLFM2, OLFML1, OLFML3, P3H3, PAMR1, PARVB, PCDH18, PCDHGA12, PCDHGB5, PCDHGB7, PCOLCE, PDGFRA, PDGFRB, PDZRN3, PGM5, PLAGL1, PLCB1, PLEKHA4, PLPP7, PLPPR4, PODN, POPDC1, POSTN, PPP1R14A, PRDM1, PRELP, PRRX1, PRRX2, PRUNE2, PTGER2, PTGFR, PTGIR, PTGIS, QPRT, RAB3B, RASGRF2, RASIP1, RFLNB, RFX8, RGS4, RGS5, RIPOR2, RNF128, ROR2, RTN4RL1, S1PR3, SALL1, SAMD11, SCN8A, SCN9A, SERPINB2, SERPING1, SFRP1, SGCD, SGIP1, SHANK1, SIRPA, SLC14A1, SLC16A1, SLC16A6, SLC22A17, SLC2A10, SLC38A5, SLC6A15, SLC7A8, SLC8A1, SLC9B2, SLFN11, SLFN5, SMO, SOBP, SOX11, SOX5, SPARC, SPATA18, SPOCD1, SPOCK1, SPON2, SPTBN4, SSC5D, SSTR1, STC2, SULF1, SV2A, SVEP1, SYNPO2, SYT11, SYT7, TAGLN, TBX2, TBX3, TBX4, TCF4, TENM4, THBS2, THY1, TMEM119, TMEM200A, TMEM35A, TMEM47, TMEM98, TMTC1, TNC, TNFRSF11B, TNFRSF19, TNS1, TPM2, TRIM22, TRIM46, TRIM55, TRO, TRPA1, TRPV2, TRPV3, TSHZ3, TWIST1, TWIST2, UCHL1, UNC5B, USP18, VAMP5, VAT1L, VCAN, VWA5A, WFDC1, WNT16, WNT5A, XYLT1, ZNF229, ZNF469, ZNF503, ZNF597, ZNF793

Column: NIHMS2135134-supplement-supplemental_dataset_2.xlsx-Dataset_S2-Unnamed_1
Genes (240): ACSL5, ADAM8, ADGRD1, ADGRF1, ADGRF5, AFAP1L2, AK4, AMH, ANKRD1, ANOS1, ANXA3, AP1M2, AREG, ARFGEF3, ARHGAP26, ARHGAP27, ARHGAP40, ARHGEF16, B3GNT5, BEX2, BST2, C3, CA9, CACNG7, CALB2, CAMK1D, CCDC194, CCL26, CCL28, CCNJL, CCNO, CCR1, CCRL2, CD163L1, CD40, CD74, CDA, CELSR1, CHI3L2, CHST15, CNTNAP3, COL17A1, CORO2A, CPE, CSF2RA, CST1, CST4, CST7, CXCL2, CXCL8, CXCR4, CYP26B1, DCLK1, DIPK1B, DISP2, DMBT1, DNAH2, DNAJC6, DSG2, DSP, DUSP4, DYSF, EBF4, EBI3, EDNRB, EHF, ELOVL7, ERFL, ESAM, EVPL, F2RL1, F2RL3, FBXO2, FMNL1, FOXA2, FPR1, FRAS1, GAD1, GALNT3, GCH1, GGT5, GNA15, HERC5, HES1, HID1, HIVEP3, HKDC1, HLA-DRA, HOXB9, HYDIN, IFI27, IGFBP1, IGFBPL1, IL1B, IL24, ILDR2, INHBB, IRX5, ITGB4, JAG2, KIF21B, KLHL4, KRT18, KRT7, KRT8, KRT80, KRT81, KRT86, L1CAM, LAMB3, LAMC2, LAPTM5, LCP1, LIMCH1, LIPG, LIPH, LOC102723996, LRATD2, LRRC61, LY75, MAD1L1, MAP3K21, MAPK15, MBP, MELTF, MERTK, MFAP3L, MGAT4A, MISP, MOCOS, MPZL3, MSLN, MST1R, MUC5AC, MUC5B, MYEOV, MYO5C, NFATC2, NGFR, NIPAL1, NKX3-2, NLRP2, NOX5, NRARP, P2RY2, PARD6B, PCSK9, PDE10A, PDZD2, PECAM1, PI16, PIK3AP1, PKP2, PLAC8, PLEKHA7, PLEKHH1, PNMA2, PODXL, PPP2R2C, PRR5L, PRSS22, PSORS1C1, PTGES, PTPN6, RAB27B, RASGRF1, RCSD1, REPS2, RHPN1, RNF144A, RNF224, ROBO4, RPH3AL, RPP25, SACK1A, SCN5A, SEMA6B, SERPINA1, SERPINB9, SFN, SHTN1, SIDT1, SIX2, SLAMF7, SLC34A3, SLC37A1, SLC37A2, SLC39A8, SLC4A11, SLC6A12, SORBS2, SORCS2, SOX13, SPANXB1, SPDEF, SPINT2, SPNS2, SPRY1, SPTBN2, SSTR2, STXBP2, TACSTD2, TBX1, TENM3, TFAP2A, TFAP2C, TGFA, TGFB2, TIAM1, TMC6, TMEM156, TMEM184A, TMEM229B, TMEM92, TNFRSF21, TNFRSF9, TNFSF10, TNFSF15, TNFSF18, TNK1, TNNT1, TNS4, TPD52, TRIM36, TRIML2, TSPAN1, TSPAN15, TSPAN8, TXK, UGT8, UNC13D, UNC5CL, USP43, VAMP8, VSTM2L, WNK3, ZIC2, ZNF114, ZNF467, ZNF704

Column: NIHMS2135134-supplement-supplemental_dataset_2.xlsx-Dataset_S2-Unnamed_2
Genes (110): ABCA1, ACP3, ADAMTS1, ADAMTS2, AEBP1, AKR1C1, ANPEP, APBA2, APOL1, APOL6, BGN, C1RL, C1S, CASP1, CBLN3, CD109, CD248, CD44, CDH6, COL1A2, COL3A1, COL6A2, COL6A3, CREB3L1, CTHRC1, DCN, DDR2, DEPP1, DIRAS1, DKK3, EMILIN1, ENOX1, ETV1, ETV5, F2RL2, FAM171B, FAP, FBLN1, FBLN5, FBN1, FGF2, FLRT3, FN1, FOXL1, GALNT5, GBP2, GCNT1, GLIPR1, GLYATL1, GREM1, GREM2, HAS2, IFITM3, IL15, IRF1, ITGA4, LBH, LOXL1, LTBP2, MMP1, MMP2, MRC2, MVP, NABP1, NID1, NLRC5, NNMT, PCDH7, PDE1C, PDE4B, PDE5A, PDGFRB, PLK3, PLSCR4, PRDM1, PRR16, PRR5L, PRRX1, RECK, RGS4, SDCBP2, SEMA5A, SERPINE1, SERPING1, SFRP1, SLC16A2, SLC2A10, SLC4A8, SOCS2, SOCS3, SPOCK1, SPRED1, SYNPO2, SYT11, SYTL2, TBX2, TGFB1I1, THBS2, TIMP1, TM4SF1, TMEM158, TNC, TNFRSF11B, TRPV2, TSHZ3, UBASH3B, WNT5A, ZEB1, ZEB2, ZNF365

Column: NIHMS2135134-supplement-supplemental_dataset_2.xlsx-Dataset_S2-Unnamed_3
Genes (186): ABCC11, AGR2, AGR3, AK4, ALDH3B2, AMZ1, AP1M2, APOD, APOE, ARFGEF3, ARHGAP40, ARHGEF16, ATAD3C, AZGP1, BNIPL, BSPRY, BST2, C3, C5AR2, CA8, CACNA1D, CACNA1H, CAMSAP3, CBFA2T3, CBLC, CCNO, CD24, CDC42BPG, CDH1, CDH3, CELSR1, CHRD, CLDN1, CLDN3, CLDN4, CLDN7, CPAMD8, CRISPLD1, CRLF1, CXCL16, CYP4X1, DEGS2, DOK7, DSC2, DSP, EEF1A2, EFHD1, EFNA1, EHF, ELAPOR1, ELF3, ELF5, ELOVL7, EPCAM, EPN3, EPPK1, ERBB3, ERBB4, ESPN, ESR1, ESRP1, ESRP2, EVPL, F11R, FGB, FGFR2, FGG, FOXA1, GATA3, GGT6, GHR, GPRC5C, GREB1, GRHL2, GRIK3, HID1, HOOK1, HOXC10, HOXC13, INAVA, INHBB, IQANK1, IRX3, IRX5, ITGB4, KCNC3, KCTD15, KRT15, KRT18, KRT19, KRT7, KRT8, KYNU, LAMC2, LARGE2, LBP, LDHD, LIN28A, LLGL2, LMTK3, LRATD2, MAL2, MAPT, MARVELD3, MGP, MMRN2, MPP7, MPZL2, MPZL3, MST1R, MUC1, MYH14, MYO5C, NECTIN4, NLRP2, NUP210, NXPH3, P2RY6, PACSIN1, PADI3, PCDH1, PDZD2, PGCKA1, PGR, PKP2, PKP3, PPFIA3, PPP1R1B, PRAME, PRLR, PROM2, PRSS22, PRSS8, PTGER3, RAB17, RAB25, RAPGEF3, REEP6, RERG, RHOV, RHPN1, SACK1H, SCNN1A, SERPINA1, SERPINA6, SFN, SIDT1, SLC22A23, SLC9A2, SPDEF, SPINT1, SPINT2, SPTBN2, SRCIN1, ST14, SYT12, SYT8, SYTL1, TACSTD2, TC2N, TENM3, TFAP2A, TFAP2C, TFF3, TGFA, TJP3, TLE2, TMC6, TMEM184A, TMPRSS13, TNFSF10, TNFSF15, TNS4, TPD52, TRIL, TRPS1, TRPV6, TSPAN13, TSPAN15, UNC13D, USP43, VAV3, VIPR1, WT1, YBX2, ZNF704

Column: NIHMS2135134-supplement-supplemental_dataset_1.xlsx-Dataset_S1-Unnamed_7
Genes (711): A2M, ABCC11, ABCC9, ACAN, ACO1, ACTA2, ACTG2, ADA2, ADAM12, ADAM33, ADAMTS14, ADAMTS2, ADAMTS4, ADAMTS5, ADAMTS6, ADAMTS7, ADAR, ADGRA2, ADGRF4, ADGRL4, AEBP1, AGAP2, AIM2, AK5, ALDH1L2, ALOXE3, ALPL, ALPP, AMZ1, ANGPTL1, ANGPTL2, ANGPTL4, ANKFN1, ANO4, ANPEP, APCDD1, APOBEC3G, APOD, APOL1, APOL2, APOL6, AQP5, ARG2, ARHGAP15, ARID3A, ARL17A, ARTN, ARVCF, ASPN, ATOH8, AUTS2, B2M, B3GNT3, BAALC, BATF2, BCL2L14, BDKRB2, BGN, BIK, BMF, BMP2, BNC2, BRINP3, BST1, BST2, BTC, BTG2, C11orf96, C14orf132, C19orf73, C1QL3, C1QTNF1, C1R, C1RL, C1S, C3AR1, CACNA1A, CACNA1C, CACNA1H, CADM1, CADPS, CALHM5, CARD16, CASP1, CASS4, CASTOR1, CATSPERT, CCDC102B, CCDC194, CCDC3, CCL5, CCN4, CCN5, CCND2, CCR1, CCR3, CD109, CD24, CD248, CD302, CD4, CDH13, CDH2, CDH3, CDH6, CDKN1A, CDKN2A, CDKN2B, CFB, CGN, CHMP4C, CHN1, CHRM2, CHRNA1, CIMAP1B, CITED4, CLDN2, CLEC11A, CLEC14A, CLEC2B, CLIP3, CLMB, CLTRN, CMPK2, CNN1, CNRIP1, CNTLN, COL11A1, COL14A1, COL15A1, COL16A1, COL1A1, COL1A2, COL3A1, COL4A1, COL5A2, COL5A3, COL6A1, COL6A2, COL6A3, COXFA4L2, CPAMD8, CRYAB, CSDC2, CSF3, CSMD2, CSPG5, CTHRC1, CTSK, CTSL, CTSS, CXCL1, CXCL10, CXCL11, CXCL12, CXCL16, CXCL6, CYP2J2, CYTH4, DACT1, DACT3, DBH, DCHS1, DCN, DDIT3, DDO, DDR2, DDX60, DDX60L, DHRS2, DHX58, DKK3, DMKN, DNER, DOCK10, DPP4, DPYSL3, DSCAM, DTX3L, DTX4, EDA2R, EFEMP2, EFR3B, EFS, EGR1, EIF2AK2, ELFN1, ELN, ELOVL4, EMILIN1, ENG, ENPP2, ENPP3, ENTPD3, EPCAM, EPHA4, EPHB6, EPPK1, EPSTI1, ETV7, EXOC3L1, F10, F2RL3, FAM110B, FAM180A, FAP, FAS, FAXDC2, FBLN1, FBLN2, FBLN5, FBN1, FBN2, FBXL7, FBXO32, FBXO6, FCGBP, FGF1, FGF10, FGF13, FGF2, FGF7, FITM2, FKBP10, FLG, FLRT3, FLT1, FMN2, FMO3, FMOD, FN1, FOSB, FOXD1, FOXF1, FOXL1, FUT1, GAL3ST4, GASK1B, GBP1, GBP4, GBP5, GDF15, GJC1, GLT8D2, GMPR, GNG2, GPC4, GPNMB, GPR132, GPR158, GPR37, GPRIN2, GREM1, GREM2, GRIN2D, GRIP2, GSTM5, GSTO2, GYG2, H2AC25, H2AC6, H2BC5, H3C10, HACD4, HAPLN3, HAS2, HELZ2, HEPH, HERC5, HERC6, HES4, HES7, HGF, HHIPL1, HKDC1, HLA-A, HLA-B, HLA-C, HLA-E, HLA-F, HMCN1, HOXB2, HOXB3, HOXB4, HOXB5, HOXB6, HOXB7, HR, HS3ST3A1, HSD3B1, HSH2D, HSPB6, HSPB7, HTR1D, HVCN1, ID1, IDO1, IFFO1, IFI16, IFI27, IFI35, IFI44, IFI44L, IFI6, IFIH1, IFIT1, IFIT2, IFIT3, IFIT5, IFITM1, IFITM3, IGFBP2, IGFBP5, IGFBP6, IL1A, IL22RA1, IL4I1, INHBA, INMT, INSC, IPCEF1, IRAG1, IRF7, IRF9, ISG15, ISG20, ISLR, ISM1, ITGA10, ITGA11, ITGA4, ITGA5, ITGA7, ITGB8, JAM2, JAM3, JUNB, KCNA3, KCNE4, KCNF1, KCNJ8, KCNK6, KCNMA1, KCP, KIAA0040, KIAA1549L, KIF5A, KLF8, KLHL13, KLHL9, KRTAP1-5, KRTAP2-3, KYNU, LAMA1, LAMA2, LAMA4, LAMC2, LAMP3, LAMP5, LAP3, LARGE1, LBH, LCP1, LGALS12, LGALS3BP, LGALS9, LIMCH1, LIN7A, LMF1, LMO2, LMOD1, LOC102724428, LOXL1, LOXL3, LRCH2, LRP1, LRRC15, LRRC17, LRRC32, LRRN3, LRRN4, LTBP2, LUM, LURAP1L, LY6E, LY6G5B, LYNX1, LYPD6B, LZTS1, MACC1, MACROH2A2, MAF, MAP1A, MAP2, MAPT, MASP1, MDK, MEDAG, MEGF6, MEIS1, MEIS3, METRNL, MEX3A, MFAP4, MGMT, MME, MMP13, MMP17, MMP2, MMP3, MRGPRF, MT-ATP6, MT-CO3, MTAP, MUC4, MUC5B, MX1, MX2, MXRA5, MYD88, MYH11, MYH16, MYO18B, N4BP1, NCAM2, NCF2, NCKAP5, NCOR2, NDN, NEGR1, NETO2, NFASC, NFATC4, NID1, NID2, NLRC5, NMI, NOD2, NOTCH3, NPR2, NPTX1, NR1D1, NRG2, NTM, NYNRIN, OAS1, OAS2, OAS3, OASL, OLFM2, OLFML1, OLFML3, P3H3, PADI3, PAMR1, PAPPA2, PARP10, PARP12, PARP14, PARP9, PARVB, PATL2, PCDH18, PCDHGA12, PCDHGB5, PCDHGB7, PCOLCE, PCSK9, PDE2A, PDE7B, PDGFB, PDGFRA, PDGFRB, PDZD2, PDZRN3, PGM5, PHF11, PIK3AP1, PKIB, PLA2G4C, PLAAT5, PLAGL1, PLCB1, PLEKHA4, PLEKHS1, PLPP7, PLPPR4, PLSCR1, PLXNB1, PML, PNPT1, PODN, POPDC1, POSTN, POU2F3, PPFIA3, PPM1K, PPP1R14A, PRDM1, PRELP, PREX1, PRR11, PRRX1, PRRX2, PRSS16, PRSS2, PRSS3, PRUNE2, PSMB8, PSMB9, PSORS1C1, PTGER2, PTGFR, PTGFRN, PTGIR, PTGIS, PTGS2, PTPRR, QPCT, QPRT, RAB11FIP4, RAB3B, RASGEF1A, RASGRF2, RASGRP3, RASIP1, RCOR2, REC8, RFLNB, RFX8, RGS2, RGS4, RGS5, RHOB, RIGI, RIPOR2, RNF128, RNF144A, RNF213, ROR2, RRAD, RSAD2, RTN4RL1, RTP4, S1PR2, S1PR3, SAA1, SALL1, SAMD11, SAMD9, SAMD9L, SAMHD1, SCN2A, SCN8A, SCN9A, SECTM1, SELL, SEMA3A, SERPINA5, SERPINB2, SERPINB9, SERPINE1, SERPING1, SERPINI1, SESN3, SFRP1, SGCD, SGIP1, SHANK1, SHFL, SHISA5, SIDT1, SIRPA, SLC14A1, SLC15A3, SLC16A1, SLC16A6, SLC16A8, SLC1A7, SLC22A17, SLC2A10, SLC30A10, SLC38A5, SLC6A15, SLC7A7, SLC7A8, SLC8A1, SLC9B2, SLFN11, SLFN5, SMO, SMTNL1, SOBP, SOX11, SOX4, SOX5, SP100, SP110, SPARC, SPATA18, SPHK1, SPINT1, SPN, SPNS2, SPOCD1, SPOCK1, SPON2, SPTBN4, SSC5D, SSTR1, ST14, STAT1, STAT2, STC1, STC2, SULF1, SV2A, SVEP1, SYCP2, SYNPO2, SYT11, SYT2, SYT7, TAGLN, TAP1, TBX2, TBX3, TBX4, TCF4, TDRD7, TENM4, TENT5A, TGFBI, THBS2, THEMIS2, THY1, TIPE1, TLDC2, TLR3, TMEM119, TMEM140, TMEM144, TMEM170B, TMEM200A, TMEM35A, TMEM47, TMEM62, TMEM98, TMTC1, TNC, TNFAIP3, TNFRSF10D, TNFRSF11B, TNFRSF19, TNFSF13B, TNFSF4, TNS1, TPD52L1, TPM1, TPM2, TRANK1, TRIB1, TRIM14, TRIM21, TRIM22, TRIM38, TRIM46, TRIM5, TRIM55, TRIM69, TRO, TRPA1, TRPV2, TRPV3, TRPV6, TSHZ3, TUBA3D, TWIST1, TWIST2, TXNIP, TYMP, UBA7, UBE2L6, UCHL1, UCP2, UNC5B, UNC93B1, USP18, VAMP5, VAT1L, VCAN, VEGFA, VWA3B, VWA5A, WFDC1, WNT16, WNT5A, WT1, XAF1, XG, XYLT1, ZBP1, ZCCHC2, ZFPM2, ZNF165, ZNF229, ZNF469, ZNF503, ZNF597, ZNF793, ZNFX1

Column: NIHMS2135134-supplement-supplemental_dataset_1.xlsx-Dataset_S1-Unnamed_9
Genes (478): ABAT, ABCA1, ACOX2, ACP3, ADA, ADAMTS1, ADAMTS10, ADAMTS2, ADAMTS3, ADAMTS4, ADRA2A, AEBP1, AGT, AKAP12, AKR1C1, ALDH1A3, ALPL, ANGPT1, ANK1, ANKRD1, ANKRD2, ANPEP, ANXA3, AOC1, AOPEP, APBA2, APOL1, APOL6, AQP3, ARHGAP15, ARHGEF37, ASB13, ASTL, ATAD3C, ATP1B1, ATP2A3, ATXN1, BATF2, BBOX1, BCAN, BCAS1, BCL2, BCL3, BCO2, BFSP1, BGN, BMPER, BMPR1B, BRINP1, BTG2, C1RL, C1S, C1orf116, C2CD4A, C3, C4A, C4B, C4BPA, CA13, CABP7, CALCR, CAPN13, CAPN5, CASP1, CATSPERB, CBLN3, CCDC85A, CCL28, CCM2L, CCN5, CD109, CD248, CD38, CD44, CDC42EP3, CDH10, CDH6, CDYL2, CEACAM1, CEACAM6, CEBPD, CHI3L1, CHRD, CHSY3, CIITA, CIROZ, CKMT2, CLCNKA, CLDN8, CLGN, CLU, CNTN3, CNTNAP3, COL1A2, COL27A1, COL3A1, COL6A2, COL6A3, COL9A2, CORO2A, CP, CREB3L1, CRH, CRYAB, CSF3R, CTHRC1, CXCR4, CYP1B1, CYP27A1, CYP2B6, DCC, DCN, DDR2, DENND3, DEPP1, DIO1, DIRAS1, DKK3, DLG2, DLL1, DLX3, DNAH5, DNAJC5B, DTX3L, EGLN3, EMILIN1, ENOX1, EPB41L3, EPB41L4A, EPHA10, EPHA6, EPHA8, EPHB6, EPS8L3, ERFL, ERRFI1, ETV1, ETV5, ETV7, F12, F2RL2, F7, FAIM2, FAM171B, FAM184B, FAP, FBLN1, FBLN5, FBN1, FBP1, FGA, FGB, FGF2, FGFBP2, FGG, FHL2, FIBCD1, FLRT3, FLT1, FN1, FOSB, FOXJ1, FOXL1, FRY, FYB2, GABRQ, GALNT5, GALNT6, GARIN1A, GATA4, GBP2, GCNT1, GDPD1, GJA1, GJA5, GLIPR1, GLYATL1, GNMT, GPER1, GPR132, GPR37L1, GPR68, GREM1, GREM2, GRHL3, GRIK4, GSDMC, H2AC13, HAS2, HDAC4, HELB, HEPHL1, HMCN2, HMGCLL1, HMGCS2, HPGD, HS3ST3B1, HS6ST3, HSD11B2, ICAM1, ICAM5, ID1, ID3, IFI35, IFITM1, IFITM2, IFITM3, IGFBP5, IL13RA1, IL15, IL16, IL17REL, INHBE, INSYN1, IRF1, ISG20, ITGA4, ITGAL, ITGB6, JAK1, JUNB, KCNB1, KCNE4, KCNJ11, KCNK3, KCNK5, KCNMA1, KCNQ2, KIF12, KLF8, KLK8, KMO, KNDC1, KRT13, KRT15, KRT16, KRT23, KRT4, KRT86, KRTAP3-1, L3MBTL3, LAT2, LBH, LBP, LDLRAD4, LGALS12, LHFPL6, LINGO1, LOXL1, LPAR6, LRG1, LRP2, LSMEM2, LTBP2, LY6E, MAP2, MAP6D1, MCAM, MECOM, MEX3B, MMP1, MMP2, MRC2, MTHFS, MUC5B, MUCL1, MVP, MYRIP, MYT1, NABP1, NAMPT, NCKAP5, NDRG1, NEDD9, NID1, NKAIN1, NLRC5, NMNAT2, NNMT, NOSTRIN, NPR1, NR5A2, NRG4, NRGN, NTN4, OLR1, OPRD1, OSMR, OTOR, P3H2, PALM3, PAMR1, PAPSS2, PCDH19, PCDH7, PCDHB12, PCP4, PDE1C, PDE4B, PDE5A, PDGFRB, PFN2, PGGHG, PHACTR1, PHLDB2, PLAAT4, PLAC8, PLCL1, PLEKHG4B, PLEKHS1, PLK3, PLLP, PLPP4, PLPPR3, PLSCR4, PLXDC2, PMEPA1, PNRC1, POF1B, PPP1R1A, PPP1R1B, PPP1R3C, PRDM1, PREX1, PROM1, PRR16, PRR5L, PRRX1, PRTN3, PSMB8, PSMB9, PTGES, PYGL, RAB27A, RAB31, RANBP3L, RBP4, RCAN1, RDH16, RECK, RGL1, RGS16, RGS4, RIMS4, RNF122, RNF222, RNF223, ROM1, S100A9, S100P, SACK1A, SASH1, SATB1, SCGB3A1, SCIN, SCN1B, SCUBE2, SDC2, SDCBP2, SEC14L2, SECTM1, SEMA3G, SEMA5A, SERPINA11, SERPINA3, SERPINE1, SERPING1, SERPINI1, SFRP1, SFTPA2, SGK1, SH3TC2, SHISA2, SHISA9, SHROOM1, SLC16A2, SLC2A10, SLC34A2, SLC35F6, SLC47A1, SLC4A8, SLC5A1, SLC6A14, SLC6A3, SLC7A2, SLITRK6, SLPI, SMPD3, SNAI1, SOCS2, SOCS3, SOD3, SOWAHB, SPATC1, SPINK4, SPINK5, SPOCK1, SPRED1, SPTBN5, SRARP, SRGAP3, SSTR2, ST3GAL1, ST3GAL5, ST6GAL1, ST8SIA1, ST8SIA6, STAT5A, STEAP4, STOM, SULF1, SUSD2, SYBU, SYCP3, SYN1, SYNPO2, SYT11, SYT12, SYTL2, TBC1D2, TBC1D8, TBX2, TC2N, TENM3, TFF1, TGFB1I1, TGFB2, THBS2, THPO, TIMP1, TINAGL1, TLR6, TM4SF1, TMC5, TMEM121, TMEM139, TMEM158, TMEM270, TMEM278, TMEM45B, TMEM52B, TMTC2, TNC, TNFRSF11B, TNFRSF18, TNFSF10, TNFSF14, TNNC1, TP63, TPRG1, TRIM17, TRIM9, TRPM8, TRPV2, TSHZ3, TSKU, TSPOAP1, TUBB2B, UBASH3B, UBE2L6, UNC13A, UNC5C, UPK3B, VGLL1, VTCN1, VWA5A, WNT5A, WT1, XAGE2, XKR7, XYLT1, ZBTB16, ZEB1, ZEB2, ZIC5, ZNF365, ZNF488, ZNF750
